Source: Rummagene, which extracts columns of genes from supplementary tables. Genes are given as human symbols even where the study used another organism, and not in the table's order.

Genes (1014): PSD3, PTPRK, MTURN, CDK19, IQCJ-SCHIP1, RALYL, PRKACB, EPSTI1, CCDC85A, CAMK2B, SH3TC2, RICTOR, YPEL2, MAGI3, ZNF589, PDE1A, PAG1, GALM, RERGL, DMD, ARHGAP42, ARHGEF10, SPAG17, CNP, TRAK1, DDR2, PDE1B, COXFA4, TNIK, DPYD, LPP, SPMIP2, SGCZ, GPR158, RPL32, CAP2, CALM1, BARD1, SEMA6D, BACH2, RYR2, CARNS1, CNTN2, OSBPL1A, ROBO2, NRG3, LGR5, GLCE, ELMO1, PTCD1, SDK1, PPP1R9A, FTH1, PMEPA1, PCDH17, PDE1C, SYT11, SESTD1, CACNA1D, RPL38, SYNJ2, SPOCK3, RIMS2, CADM1, ZNF516, ABI3BP, ENPP2, VPS13B, UCHL1, FBXL16, CDC14A, GRAMD2B, FAM107B, KCNH8, NTM, RNF19A, DDX24, VMP1, RAB11FIP4, NINJ2, HS6ST3, KCNK12, VWA8, SGCD, TARS3, RHOBTB3, TPT1, FGF12, TMSB10, PDZD2, MRPS6, TMEM132B, VAMP2, CNTN5, SUN2, ATXN1, BMPER, EDIL3, GRM7, MOBP, DLGAP2, SHROOM4, EXOC4, RIGI, PIK3C2G, CAST, PTGDS, ITPR2, TTLL11, TRIM9, ITPR1, RBPJ, MAP3K20, CREB5, QDPR, OSBPL3, CHIA, MLPH, ABHD17B, CAMK2N1, WRN, SLC38A1, PTK2, NIBAN1, PCP4, AKAP13, RBPMS, SORL1, FMNL2, MFAP3L, MYRF, TTYH2, DOK5, PDLIM5, PRKAR2A, RHOU, ANXA2, FOXP1, KCNMA1, HHIP, KCNIP4, CCND2, INPP5A, RBM47, ADGRV1, FAM184A, EFHD1, PCDH9, LPL, SYT4, PDE8A, STXBP5L, PIK3R1, RC3H1, BTBD8, PTEN, HS3ST5, GNPTAB, TNKS, DLG2, SLC12A2, RFFL, CFLAR, SPECC1, TRPM3, KCNQ5, FUT9, MAGI2, TMEM135, STRADB, ELL2, PEAK1, APP, LRRC4C, RND3, NGEF, HSP90AB1, MAL, GALNT17, RTN3, APOD, AFF4, TIAM1, EFNA5, SETBP1, OGFRL1, ATP2B1, TOX, ARHGAP31, IFI27, NSF, ATP1A1, HCRTR2, FAIM2, PLXDC2, VIPR2, TUBB2A, MAMDC2, CALN1, ARF1, CTNNA1, SORCS3, HGF, MT-ND3, NAV2, SCN7A, SLC1A3, PTCHD4, NLGN1, BCAS1, ERC1, LGI3, ERBB4, DLC1, DSCAML1, PRKD1, VIM, TSC22D4, RPL28, CLDN11, NKAIN3, MT-ND1, TMEFF2, SNTG1, ADAMTS9, DISP1, LRRTM4, COL1A2, CALM2, KCP, TSHZ2, SOX6, NCOA1, PAM, RNASE1, GCNT1, FLNA, GABRA2, LRRC1, GALNT10, KSR2, HLA-A, NRXN3, RCAN2, FAM124A, NPNT, INPP4B, GNAO1, NEO1, DPYSL3, PPP3CA, GABRB1, SEPTIN4, ENOX1, ADGRL3, TPK1, AGAP1, PTN, TCF12, PLPPR1, TMEM200A, PRNP, GRIN2A, ATG4C, MAPT, PPM1H, LARP6, PPP1R14A, TRIM2, MYT1L, MOB3B, SLCO3A1, FBXO32, MDK, PTPN5, SPTLC3, FRMPD3, RABGAP1L, CLASP2, NHS, LAMP2, PIK3C3, KANK1, ARHGAP18, ATG7, SMOC1, PRR5L, LYST, ATP6V0C, LPIN1, GLRX, FOLH1, PHACTR1, SLC2A13, ELAVL3, AEBP1, DNER, RPS27, AGPAT4, ARPP19, ATP2B2, AGTPBP1, AMER2, TMEM144, OXR1, DCN, KIRREL3, HS3ST3A1, SMYD3, ZBTB16, SLC4A4, LANCL1, IFI6, CALY, COL8A1, NRXN1, SCN2A, ADARB2, SYT1, TENM1, CARMIL1, SERPINI1, SRCIN1, HS2ST1, TAC1, KIAA1217, STIM1, CCP110, ABCC1, FOSB, AP1S2, GREB1L, CBFB, RETREG1, RYR3, MAP3K5, KCNQ3, EHBP1, PEG10, SYNE2, CDH12, WIPF1, TKT, ZFPM2, ARPP21, CD9, KCNK10, HLA-B, SYTL4, BBS5, SHISA6, SLC35F3, MSRA, NIBAN2, UST, DDX5, TMEFF1, INF2, NKX6-2, HIP1, MYOF, LRP1B, MT-CYB, PCDH7, SH3PXD2B, GHR, ARHGEF10L, CNTN3, TXNIP, ZNF704, CDH19, PSAP, ANO3, SNAP25, CNDP1, SORCS1, MT-CO3, CNBD1, RFX3, EVI2A, SPON1, FAT3, MT-ND4L, PPP2R2C, DOCK5, TUBB4A, NLGN4X, PHACTR3, FIGN, IDS, LAMB1, COL4A5, DNAH14, ZNF536, SYNDIG1L, FAM171A1, GNG7, RANBP3L, HSP90AA1, RGS6, SHISA9, FGF1, ANK3, DLGAP1, PXK, CNTN4, EPB41L2, ANO4, MIA2, PLCL2, NRG1, ECHDC2, SORBS2, MGAM, MAG, DKK3, PDE10A, SELENOW, FUT8, FILIP1L, MLLT10, ATL1, APBA1, PLD1, MAML2, SERINC1, RPS18, APLP1, DGKG, MAN2A1, AHCYL2, EPHA4, DOCK10, NCAM2, SLC5A3, ANK2, BCKDHB, GPM6A, SHROOM3, IQGAP1, LHFPL6, KLHL32, TENM2, FSTL1, CNKSR2, CDH8, CHD9, CTNNA3, SLAIN1, TBCK, RPLP1, PIP4K2A, PALLD, SLC1A2, NALCN, GRID1, SPOCK1, DDX60L, TLE4, FOXG1, ERC2, RAPGEF5, CHRM3, MARCHF1, LRRC8D, PLEKHA5, SLC40A1, ARHGAP24, NEBL, RELN, SEC14L5, MSI2, PHLPP1, LPGAT1, CAPN2, RYBP, MT-ND5, LHFPL3, CNTN1, KCNK1, MARCKSL1, DCLK2, PARD3, PTPRZ1, TF, SYT14, LMO4, CNTNAP4, ZBTB20, LRRTM3, CHL1, NETO1, TRIM59, TRIO, FKBP5, BMP2K, PIK3R3, RTN4, CACNB4, NEGR1, SLC44A1, C10orf90, ATP1A2, TMTC2, PREX1, GPR37, GUCY1A2, GABRE, SCD5, SBF2, B2M, WARS1, FYN, MAP4, MT2A, MAP1B, ROBO1, DOCK4, SGIP1, ELN, FAM13C, CLDND1, RUFY3, SLC12A5, ARHGEF3, MEGF9, ATOSA, TJP1, PLEKHH1, ZBTB7C, ADCY5, MT3, PALM2AKAP2, STAT2, HPCA, GAPDH, IMMP2L, KLHL4, HMGCS1, CTSH, CSRP2, MKLN1, SAMD12, GPM6B, ITGB4, TTLL7, GAD2, CERCAM, S100B, ADK, DCLK1, ITGB8, GTF2IRD1, GPNMB, DAB1, POLR2F, MAP4K4, PITPNC1, MID1, ASXL3, GPR88, HECW2, NKAIN2, TSPAN8, LIMCH1, FER, COLGALT2, ATP8B1, TIMP3, CLMN, PTPRG, KCNAB1, PELI1, SLN, GRIA4, LSS, RREB1, REPS2, RPS27A, COL14A1, CHSY3, SHTN1, MPHOSPH9, UBE2H, SLC60A2, SRPX2, KIAA1671, FRY, STMN2, ATRNL1, USP53, UTRN, SV2C, NKTR, PEG3, SEMA6A, CAPS2, GAS7, ARHGAP6, FSCN1, NR2F1, SVEP1, HMGA2, SRSF7, CPA6, CHST11, LDLR, SPIRE1, ZNF385B, EPHA6, ZEB2, CMYA5, PRKCB, TEAD1, ZNF638, ANKS1B, SESN3, NFASC, BIN1, AK5, TECPR2, OSBPL8, L3MBTL4, GRIA2, CHD7, FRMPD4, DAAM2, DST, SERINC5, SAT1, FGF14, NDRG2, SLC7A11, IFI44L, CHD2, ZSWIM6, NTN1, PRKCQ, ADAMTSL1, NUMB, SPARCL1, EEF1A1, GPC6, AMBRA1, ABLIM1, PENK, ZFYVE16, TTC39C, PPP1R16B, PLCL1, LINGO2, EEF1A2, HERC4, PAK3, FOCAD, RNF220, RPS15, EPHA3, CPEB4, SLC38A11, MT-CO2, GAP43, MT-ATP6, CPLX2, ANLN, CNR1, TXNRD1, ACAP2, AFF2, SECISBP2L, DCC, SFRP4, RNF130, CSNK1A1, SH3GL3, PAQR3, PDE4B, PBX3, LHCGR, APBB2, NCDN, GABRA3, ARFGEF3, PRUNE2, TMEM123, PI15, CEP97, CAMK4, PHLDB1, LDLRAD4, DNM3, TMEM63A, MFSD6, PTMA, DOCK9, OTUD7A, FNIP2, YWHAB, PHYKPL, PCSK2, MBD5, RNF150, NFIB, ZNF385D, PAPLN, MBP, STK33, SLIT2, FGD6, PDE5A, TASP1, FAM13A, YAP1, LARP4, SLC25A6, CKB, GRM3, MVB12B, PTPRN2, CD99, MX1, PPP2R2B, SSBP2, NBEA, GRIN2B, CTNNA2, MGST1, ARL15, FCHSD2, ARFGEF1, SEPTIN7, UBE2E2, GASK1B, FGF13, PFKFB2, UBE2E1, LONP2, SQSTM1, MACROD2, FILIP1, ZHX3, ARHGAP28, CLU, NEFL, CADM2, OMG, PPM1K, PTPRN, C1orf21, STRN, MT-ND4, ZNF83, LRFN5, TPPP, PSEN1, YAF2, ATF3, LRPAP1, CD55, BICD1, OCIAD2, MT-ND2, MAST4, ANKH, COBL, MBNL1, CDC42BPA, DPP6, CDH11, NTRK3, RBM6, COBLL1, ISG15, MICAL3, MYRIP, ARHGAP10, SIL1, MAP2K5, MDM2, C6, PCSK6, BABAM2, CDK6, NEDD4L, LMTK1, SVIL, PRDM1, PTH2R, RARB, PTBP2, TESK2, RFX7, LPAR1, MLIP, CHRNA7, DDX10, KIF13B, CTNND2, HBS1L, CNTNAP2, RGS7, DNAAF9, MOG, CALM3, ANKRD36, ERBB3, FRZB, ALCAM, NIPAL3, DYSF, AUTS2, SEMA5A, FUS, ACADSB, IFI44, MT-CO1, HSD17B14, GRIK2, YWHAH, NSG2, TTC28, MAPK10, ARAP2, WWTR1, SLCO5A1, RTN1, ERMN, HNRNPC, GLIS3, SLC44A5, CSMD3, FADS2, KCTD8, TPST1, GRID2, HCN2, PHIP, MCTP1, CTTNBP2, LSAMP, ANXA1, LAMA2, PLLP, CD22, GRM5, IL1RAPL1, MEIS2, TRIM5, MMRN1, SLC6A1, PHYHIP, TIPARP, ST8SIA3, CDH20, PCDH10, GLIPR1L1, FHIT, RAB7A, NAV3, ANKUB1, HERC6, CHPT1, SLMAP, SAMD3, SNRPN, B4GALT1, REV3L, GSE1, ST6GALNAC3, NCAM1, TRIM22, TMTC1, RAPGEF6, OPALIN, DGKB, RPS28, COL25A1, CAMK2A, NPTN, ABCB11, ASPH, PPP1R1C, CPNE4, SPP1, PLPP1, ADD3, SDCCAG8, SLC2A3, MSMO1, PPP2R2A, ARHGAP21, MAP7, DNAJC6, CDH18, GPRC5B, SOX5, ATP10B, MYO1D, CSMD2, PCSK1, RIMS1, SHC3, OPCML, PTP4A2, PARP14, FDPS, SYP, RAB10, MGAT4C, SPARC, THY1, SLC22A17, FRYL, REPS1, QKI, ANKRD6, HSF4, GAB1, CCSER1, ATP8A1, CCDC6, TLK1, ATP1B1, RAP1GDS1, GNAI1, SP100, RHBDL2, ERBIN, PLP1, GRM8, FA2H, SLC14A2, CACNA2D3, SCN1A, EXT1, PTPRD, PRICKLE2, ANO6, MTUS1, SLCO1A2, ATP13A4, UNC5C, PLCXD3, CCK, PLCB1, IQGAP2, VRK2, GPC5, KIF5C, ASAP1, AVL9, OSBPL6, CSMD1, EGFR, RGS7BP, SCMH1, ST18, MAP4K5, ADGRB3, SGK1, OLIG1, MSR1, NFAT5, SEMA4D, RPS23, DGKI, ABCA2, CHCHD3, GRIN1, LRRC7, ASTN2, ATP2A2, MARCHF3, FGD4, NRGN, HAPLN2, PKP4, JAZF1, DPP10, TMEM165, ACER3, UGT8, KCNMB4, PDZRN3, NR3C2, LRMDA, KIF6, GNAL, DLG1, SYT9, APPL2, AKAP6, SLC24A2, TNRC6A, ELAPOR2, CDK14, CNIH3, FRMD4B, CACNA2D1, NTRK2, HIPK2, KCND2, NIPAL2, PEX5L, SLC9A9, DBNDD2, SIK3, OSBP2, STMN4, PPP1R1B, MTMR7, MSH2, RASSF8, DPYSL2
Column: mmc2.xlsx-ST1N-Table_S1_Single_Nuclei_RNA_Sequencing_Differentially_Expressed_Transcripts_Cluster_13_Related_to_Figures_1-6_Table_1

Genes (811): OLFM2, RNF19A, TNIK, TCF4, LGR5, ADAMTSL1, ATCAY, OLIG2, GRIA2, BRINP2, FRMD5, ASIC1, ZCCHC24, STAT2, NPNT, CDH20, HPSE2, IQGAP1, GRM7, SMAD3, KIF26B, SLC24A3, MYOF, FKBP5, DISC1, KHDRBS3, HIP1, SCG3, RREB1, ADD3, C8orf34, SCN3A, ST6GAL2, MTSS1, MT-CYB, GCNT1, HIP1R, DGKI, TMEM132D, ZSWIM6, CASK, CCND2, ATP2C2, CACNA1A, FHIT, SORBS1, IMMP2L, KCND2, DCC, ANKS1B, ZNF804A, CA8, CLU, LHFPL3, AHCYL2, STK3, KCNIP4, PLP1, CNTNAP1, CSRNP3, PITPNC1, SGCD, CPNE4, ZBTB20, PCDH9, MTSS2, FGF14, DLG2, KLHL32, DSCAML1, PLCXD3, KCNE4, NIBAN1, PEAK1, SHTN1, HLA-A, KIF5C, REPS1, CSPG4, NETO1, MT-ND4, EXOC4, UNC13C, CNTNAP5, ABCC1, NTRK3, KLRC3, AOPEP, AQP4, NOVA1, ST8SIA1, TPK1, PLCL1, CCSER1, BCHE, RIN2, ELOVL5, PPP1R1B, CNTN1, FRMD6, PPP1R1C, NEGR1, SYN2, ARL15, ANK2, CHST9, LAMB1, STK32B, PDE4B, TIPARP, UNC80, GRM5, ADRA1A, SNTG1, PDZRN3, TGFB2, MGST1, MLIP, SRSF7, DPP10, GDAP1, RNF213, SOX4, TLL1, GALM, ASTN1, CLASP2, SVIL, CTSD, CHPT1, EGFR, NALCN, PLPP1, SIL1, APOE, PCP4, KCNK12, PCDH17, RIC8B, COBLL1, GPR37L1, EHBP1, COL9A1, IL1RAPL1, ACADSB, SLC35F1, EDIL3, SHROOM3, PTPRZ1, RIMS2, RUNX1T1, SRPX2, KLF12, LDLR, LRP1, GLCCI1, ATF3, PTPRO, BCAN, GPM6B, MEGF11, BICD1, MAP3K1, GOLGA8A, PRKCB, PTN, AFF2, SLC14A2, AFF3, UNC79, IFI27, SPRED1, PDE10A, PTPRN2, SPOCK3, RTN1, MAML2, GLRB, SULF2, NLK, DCN, IGSF21, SPATA13, FILIP1, ALCAM, TMEM200A, OPCML, ABLIM1, LMO4, TRIB2, LHCGR, MMP16, PDZD2, DDAH1, CSMD2, MLPH, UTRN, OSBPL6, NRCAM, DDX10, MSI2, JAZF1, MAP3K5, SHISA9, FOXO1, EPN2, NCOA7, ARHGAP18, CNTNAP2, SPATA6, LRP1B, LDLRAD4, COL14A1, KCNN3, MSH2, PELI1, SCD, SULF1, ACTN1, SLC1A2, FXYD6, LSS, TNFRSF21, ATP2B4, RGS7, GPC5, SPTLC3, MYT1L, MAP4, SLC8A3, CDH4, C10orf90, REV3L, CALM1, APCDD1, AFF4, MYRIP, TTLL7, TLE4, NTN1, GRIN2B, SAMD4A, DIP2B, SFRP4, STXBP5L, TMEM232, EPS15, SCD5, CELF2, IL1RAP, WWTR1, CHIA, ASIC2, MMD2, OXR1, NXPH1, MT-ND4L, UBE2E2, ADGRL3, LRRK2, IGSF11, PI15, RIMS1, MBNL2, TNRC6A, PTPRE, TMEM178B, UST, FMN1, PPP2R2B, THSD7A, SSBP2, ERBIN, RPL13, RAPGEF4, SPON1, DNM3, ZNF462, ANK3, LONP2, SEL1L3, TSPAN8, IFI6, GRIK2, TMEM108, TANC2, FGD4, C1orf21, AGAP1, TNK2, TKT, GLUL, MT-CO3, MAMLD1, CSMD3, NBEA, RHOBTB3, SLC7A11, NAV2, CAST, RUFY3, CRACD, MAN2A1, LIMCH1, PHLPP1, NMNAT2, HMGA2, SGMS1, KAZN, KLHL13, MAMDC2, GASK1B, SLC5A3, SYT16, CNBD1, GINS3, CACNG4, HPCA, GALR1, CSMD1, HS3ST3A1, INPP4B, SOX5, ITGB4, GLDN, GRIK3, GPNMB, SERPINE2, SLC44A5, CD44, PCDH15, ANXA4, KLHL1, C6, ZRANB2, PCDH7, CNTN6, BRINP1, PIP4K2A, ST3GAL6, FRY, NEDD4L, DPY19L2, BRINP3, SHC3, SNAP91, LRRC4C, MAP2, SORCS1, DOCK9, CNTN5, ABHD2, PRDM1, ARHGEF3, APBB2, CTTNBP2, COBL, LRRTM3, PREX2, SFXN5, KCNS3, SH3D19, ARPP21, PKP4, PARD3, GALNT18, C1QL1, VCAN, PROM1, TMEM163, SPARCL1, KCNIP3, TAFA2, HECW1, KCNC2, LRIG3, MBP, PHACTR3, CAP2, HFM1, MEIS2, KATNAL1, GHR, DOK6, KCNH5, KCNMA1, ASXL3, DDX24, MB21D2, NLGN4Y, SLC35F3, CTNND2, MGAM, LUZP2, RALYL, PRRX1, WSCD1, SLC1A1, TMEM132B, DOCK7, NUMB, SPARC, MT-CO2, PTPRD, ATRNL1, NAALAD2, FCHSD2, PTPRT, GUCY1A2, RUNX2, CD163, HCRTR2, ARHGAP22, CFLAR, CNTN4, TRIM22, ATP8B1, MID1, PID1, SPECC1, TNS3, GRID2, BACH2, HSF4, BCKDHB, ERBB4, SLN, PTGDS, EPHA4, NTNG1, ANKRD28, AFAP1, SGIP1, SCN1A, PDGFRA, TSHZ2, ABCA8, FNIP2, TMEM196, MARCKS, DLC1, COL4A5, ZEB1, XKR4, LRIG1, LYST, DPP6, OLIG1, COLEC12, PRUNE2, FERMT1, RAB7A, DCLK1, CPA6, TMTC1, POU6F2, ADGRB1, KIZ, BCAS1, RIT2, LRRTM4, CDH10, NTM, HMGCS1, INTU, EFNA5, AMPH, ECE1, L3MBTL4, GREB1L, IGSF9B, PTPN4, TRPM3, FAM171B, PHACTR1, ABCB11, TMTC2, FILIP1L, FGF12, CDH11, ERC2, NOL4, SOX8, RGL1, AFAP1L2, KIF13A, ACSS3, PARP8, BLM, MICAL3, GALNT17, FAM184B, PLEKHH2, GFRA1, FSTL1, DSCAM, RALGPS2, ROBO1, TSPAN7, ZHX3, CREB5, CRYAB, NFATC2, NTRK2, CARMIL1, SFMBT2, PFKFB2, KHDRBS2, LMO3, BMP2K, COL9A2, RGS6, PTPRG, PLEKHA5, S100A6, ITPR1, ATOSA, LNX1, CAMK4, THRB, COL1A2, NKAIN4, GSE1, PLAAT1, GALNT13, NT5E, CCDC50, ILDR2, MDM2, MBNL1, SORT1, PRKCA, SH3PXD2B, USP24, DNAH14, ROBO2, CNR1, ADGRB3, MAP3K20, KCNT2, CNTN3, ANKUB1, SLC44A1, NRXN1, DLGAP1, CDH13, CXXC4, TMEM144, DDR2, CD99, PAPLN, NRG3, PRICKLE1, TBC1D5, MYT1, LRRC7, PALM2AKAP2, IQGAP2, COL8A1, TAFA1, SLC22A17, SLC2A3, CHL1, DDX5, GABRE, CCK, ZBTB16, EPHA3, ZNF589, RND3, SMYD3, PPFIA2, NRG2, SLC22A3, ATP10B, ADCY8, CHSY3, MPPED2, NSG2, EVA1C, ADGRV1, SCN2A, NEBL, SORBS2, KCNB2, TNR, USP53, SLC8A1, SLC2A13, MARCHF1, EPSTI1, APOD, NALF1, PARD3B, APPL2, SORL1, NTN4, RAB31, MGAT4C, ARHGAP24, ZNF385D, STK32A, CADM2, ZNF804B, GRID1, CCDC85A, KCNIP1, AFF1, PHLDA1, FNBP1, WRN, LRRN1, SLC38A11, DGKG, IFI44L, CSRP2, NELL1, SAT1, NKD1, LPIN1, ANXA1, B2M, SOX6, LAMA4, GOLGA4, DAB1, ARHGEF10L, PIK3C3, RAB27B, MACROD2, MMRN1, RFTN1, ARFGEF3, GLRX, PLPPR5, MT2A, MT-ND1, CA10, FRZB, SLC39A11, KAT2B, ARHGAP26, ZFHX4, ABI3BP, OPHN1, MSR1, PLXDC2, ACOT11, PKNOX2, MYO16, DACH1, NRXN3, PRKG2, PAM, NLGN1, RASGRF2, CSGALNACT1, DOCK10, ADAMTS17, LDLRAD3, VIPR2, ATP2B1, KCP, TAOK3, KSR2, SPMIP2, SEZ6L, SEMA5A, HS6ST3, ANO3, MT-ND3, NCAM1, PIK3R3, BARD1, NRGN, FTL, SGCZ, TEK, SELENOP, EEPD1, NFIB, CTSH, FLRT2, CHST11, SLIT2, PAK3, CALCRL, FMNL2, CHD7, SLC40A1, GABRB3, NCAM2, CAMK2N1, LARP4, RNF150, CRTAC1, SDC3, OGFRL1, AEBP1, CABLES1, SUSD4, FAM110B, PDZRN4, ARAP2, CPE, RHBDL3, MT-ND2, MT-ND5, ATP8A1, ITM2C, RBFOX1, PLCB4, SAMD3, CSPG5, NAV1, KCTD8, CYRIB, WARS1, CPQ, ADAMTSL3, DNER, NCALD, GPR158, PRICKLE2, RBM47, FGFR2, GPR17, PIK3C2G, PTCHD4, MT-CO1, KCNMB2, AP1S2, GRIK4, RANBP3L, INPP4A, DOCK5, SDCBP, PPP1R9A, DMD, QKI, AKAP13, NLGN3, MYO1E, PTPRK, PLCB1, DPYD, RNF220, LAMP2, NCOA1, SNX22, ETV1, SP100, PTPRM, VWC2, COL11A1, SMOC1, CACNA2D1, MERTK, PAK5, MDGA2, NFAT5, C3orf70, PCDH11X, KLRC2, PCSK1, TXNIP, KCNN2, RORA, PDE3A, ACACB, RBMS3, ETV5, ASTN2, GLIS3, NLGN4X, GSN, COL9A3, ANO4, VIM, GRIA4, MT-ATP6, CTNNA1, RERGL, FOXG1, TPST1, FAP, AKAP6, PLPP4, FBXO32, CMYA5, ITGB8, VPS13B, FGD6, OSBPL8, SQSTM1, ADARB2, GRIK1, YAP1, XYLT1, ST6GALNAC5, TMEM132C, TOX, TNKS, PSAP, KCTD16, CCDC6, TRIM9, STK33, PLPPR1, RAB10, ZNF704
Column: mmc2.xlsx-ST1O-Table_S1_Single_Nuclei_RNA_Sequencing_Differentially_Expressed_Transcripts_Cluster_14_Related_to_Figures_1-6_Table_1

Genes (920): NTM, NDRG1, RNF213, TUNAR, MSRA, RPS27A, EEF1A2, FRRS1L, ATP1A2, RPS5, FXYD7, LRRTM3, AKAP13, ABHD17A, GABBR1, SIL1, PLCXD3, ZBTB16, ZEB2, EEF2, ATP2A2, ENHO, SEMA6B, B2M, PTPN11, RPS21, TNRC6A, UNC13A, PPP2R2C, CACNA1D, PENK, ECHDC2, DPYSL3, RPL13, SSBP2, BBS9, APLP1, ANLN, FKBP8, IQGAP1, SCOC, EIF1AX, RIMS1, DCLK1, ADAMTSL1, HLA-DRB1, CASKIN1, PCSK1, TMSB10, ARHGAP18, HRH3, MGLL, GABRA4, PURA, ARFGEF3, ITM2C, SCN4B, NGEF, GAS7, RPS15, COXFA4, TXNIP, PPP2R1A, SCN2A, APOE, SYNPO, CYP46A1, FTH1, BCL11B, ITM2B, DNAAF9, CHI3L2, EXT1, PTN, OSBPL3, PREPL, SYNDIG1L, FGD4, NNAT, IFI44L, RBFOX1, FOS, SYT16, DCN, RGS6, SLC38A11, COX4I1, DUSP1, CDKN1A, MACF1, CNTN1, ENPP2, COL1A2, CAMK2A, ZNF385D, RPS3A, PTPRD, NIBAN1, NCAN, ADGRB2, TRIO, DISP1, CKB, MT-ND5, LRRC7, SPOCK1, MBD5, SFMBT2, PEBP1, DLG2, NOTCH2, GPNMB, SH3GL3, HCN2, ASPNAT, CLU, RND3, COL8A1, REV3L, TTC28, NKAIN2, PHACTR1, RASSF2, ROBO1, PLCB1, CREB5, MT-ATP8, ACTN1, NKAIN3, TRA2A, CST3, SHTN1, COL14A1, SIK3, PLCE1, CCDC85B, ST18, EPHB1, DOCK10, UNC5C, PHYHIP, NDUFA3, POSTN, CHST11, MOG, RUNDC3A, CP, NRXN1, EVA1C, NRXN3, BMP2K, PCSK1N, LPAR1, KCTD17, SLC25A6, ERMN, SPTBN1, CNTN2, ZNF385B, LHCGR, RSRP1, PINK1, CD99, TPK1, NDUFB8, MMP14, TSC22D4, ATRNL1, INPP4B, PPP1R16B, HSP90AA1, ROBO3, CSMD3, PTMA, PTPRN, DGKI, EGFR, TOMM20, MBNL1, OPCML, SPARC, PDZRN3, FER, ATP6V0E2, NUDT3, SLC14A2, SP100, PEG3, RPL37, KIF5A, MAPK1, FRMD4B, GLUD1, MT-CO3, NFAT5, NACA, GREB1L, NSF, CSRP1, MAP3K14, TSPYL1, TEF, LENG8, FRZB, SLC9A9, CDK5R2, TPPP, PTCHD4, TTYH1, NECAB1, TSPAN7, ADD3, CTNNA2, FRMD5, OSBPL6, MAP2, ARHGAP24, TNIK, RERE, ST6GALNAC3, RAB11FIP4, PI15, SLC1A2, RPL39, ABCA2, LYST, FSTL1, RAD51B, CAMK2D, PDE4B, CPLX2, RPL3, JAZF1, PMP2, CD63, MZT1, RGS14, TANC1, PTPRK, NSMF, GASK1B, HRAS, TOMM7, ANO3, PRUNE2, MAP7, ARHGAP5, MAPK8IP1, TESC, PEA15, AKT3, DIO2, CTNNA3, PTPRG, PKP4, DAAM2, MT-ATP6, GRIN2B, ZCCHC7, SCD5, SLC35F3, MT-ND4, MMD, PAIP2B, SEPTIN7, RAP1GAP, IMMP2L, SHISA6, RPL7A, GAPDH, ST6GALNAC6, HPCA, TPP1, SERINC5, KCNQ3, ATP2B2, CAMKV, GPM6B, CBFB, FIGN, PTPN5, PPP2R2B, RPL26, FAM171A1, NRG3, SEPTIN4, LRBA, C1QTNF4, FN1, NUPR1, PTPRN2, UQCRB, KIF1A, SLC5A3, CNTN5, LANCL1, TIMP2, BARD1, SERPINA3, TRDN, CACNA2D3, CCK, TENM1, RAPGEF5, RPL6, MYOF, ELMO1, TRIM2, YWHAE, NAALADL2, PSAP, CLMN, STK33, PEX5L, TSC22D2, ADISSP, EPHA3, CNTN3, FAM13A, PPP1R9A, METRN, NAV2, SGCZ, DLGAP2, PSD, CHN1, RASD2, RPS18, IDS, BICD1, PPP1R9B, ARHGEF3, DYNLL2, YWHAZ, GPC6, SGIP1, CNTNAP2, PAQR6, FYN, PLOD2, ZCCHC24, AEBP1, SLC12A5, LRRC4C, TSPAN8, RGS7BP, RAB6B, ASAP1, SYT1, MT-ND3, INPP5A, AP1S1, RPL8, KLHL32, SYT11, WWTR1, CADM2, SDCCAG8, ZHX3, CAMK2N1, PAM, N4BP2L2, FBXL16, PDE1B, HNRNPH1, KCNAB2, STMN3, RTN1, TMEM232, RPS25, PRKCZ, NCAM2, DNAH9, CTSD, CALN1, ANK3, YWHAB, DLG4, MT-ND1, SEMA5A, CCN1, LPL, MBP, RPL15, MDM2, KCNQ2, MLLT10, HLA-C, STXBP5L, SBF2, TP53INP2, NAV3, TASP1, MYRIP, MLPH, ARHGAP42, MLIP, GNG7, NSG2, KIRREL3, ZFPM2, MAGI2, C1orf21, RPL28, RPS12, ZFAND3, CALM1, GRM5, PRICKLE2, NCS1, ALDOC, CALM3, PCDH7, AOPEP, CHD9, SMYD3, DUSP8, AGBL4, DNAH14, KCNF1, GRM3, AHCYL2, CNKSR2, AKAP6, ETNPPL, AMER2, RPS13, ARMCX2, SNN, CAMK4, SLN, DYNC1H1, RAB7A, KCNAB1, RPL19, RPS3, TTLL7, DYNC1LI2, C18orf32, PACSIN1, TF, GALNT17, RTN4, NPAS3, TIMP1, RGS4, DCLK2, ASTN2, IL1RAPL1, MDGA2, NPY, PARD3, GALNT10, PHLPP1, CDH18, ANK2, BCAN, IQCJ-SCHIP1, DGKH, PLCL1, RPL14, PIP4K2A, FAU, TRAK1, DGKB, TBC1D5, RYR3, HSPB1, DDX17, GLRX, COX5B, EPHB6, HCRTR2, MOBP, ADGRV1, PPP1R1B, FOXO1, CEND1, PPP3CA, NGRN, SKP1, APC, BTBD9, MAG, ATP1B1, QDPR, PPP1R14A, CHSY3, SERINC1, GNAL, GABARAPL2, PLEKHA5, SLIT2, MT2A, MZT2B, EPHA6, FOSB, CSRP2, ADGRB3, COX7A2, ASPHD1, HLA-A, LSAMP, CHIA, FGF1, GRID2, C3, YJEFN3, ARL2, RASAL2, SVIL, CTSB, MKLN1, NCDN, PDZD4, RPL24, GNB1, TUBB4A, RPL18A, THY1, TPT1, TPST1, RASSF4, EXOSC6, PRKD1, RABGAP1L, RTN3, SOX5, WSB1, CD36, MX1, ATOSA, SLC24A2, AUTS2, RPLP1, SRCIN1, RAB3A, FOXN3, KIF5B, ABI3BP, ZBTB7C, GPR158, PTPRZ1, HLA-DRA, RPS7, MYL6B, MAST3, IGSF11, NPNT, GPR88, WNK1, EMP1, CSMD1, RPS4X, MT-CO2, SPOCK3, BTG2, VIM, DPP6, SORCS3, RGL1, RPL11, KAZN, MAPK8IP2, ALK, OPALIN, RPL29, PTP4A2, TAC1, SAMD3, CPLX1, ARFGEF1, CCSER1, DPYD, MTURN, CNP, PCDH9, UTRN, ATP1A1, SDK1, TIMP3, RPS8, PLCG2, A2M, GRAMD2B, VWA8, USP53, QKI, PLPPR1, DBNDD2, PRKCB, MED13L, RPS10, PPP3R1, CORT, ASAH1, UGT8, TMEFF1, SFRP4, HERC4, AGAP2, SOX2, DOCK7, PEG10, SOX6, GNB2, RIMS2, PRDM1, ELAVL3, MAP3K5, CBX6, EFR3B, FLNA, ARF3, NDRG2, CD44, DCC, OAZ1, MCL1, FOXG1, ROBO2, IER2, BNIP3, TMOD2, COLEC12, SLC25A23, NUCKS1, AFF1, BCR, DNM3, SORL1, PDZD2, SPIDR, CCND2, TMEM59L, PLP1, HMGA2, EEF1A1, OLFM1, SQSTM1, MYT1L, TKT, FILIP1L, RPS9, CTSH, CNDP1, WARS1, WDFY3, PLEKHB1, SST, NLGN1, IGFBP7, TMEM158, BCL2, VMP1, KLF16, PPP1R1A, ZBTB20, RPL38, GPC5, EFNA5, IFI6, EXOC4, UQCR11, PDE2A, ULK4, RFX3, RPL32, TLE4, TRIM9, PPP1R12A, SCG5, TUBA1B, SEPTIN8, MAP2K5, ATP5F1D, GLIS3, CAMKK2, FUT8, SHROOM3, S100B, SNTG1, APP, ADORA2A, ARB2A, DDX5, RPS28, CD74, BCKDHB, PXK, RPS6, NEBL, FGF14, RPL18, RPSA, PCP4, FAM107A, CHPT1, FAM135A, ERBB4, ELN, NEDD4L, RAB40B, RPS19, YWHAG, HIPK2, CALY, PDE10A, CNIH2, ZBTB7A, GSE1, ANKUB1, ELOB, ADAP1, SRGN, GUCY1A2, TAGLN3, LRMDA, ERC1, RPS27, SNAP25, SLCO1A2, RPL35, FNDC3B, CAMK2B, ARPP21, UCHL1, ITGB4, NR4A3, HLA-E, MGP, LGALS1, MGAT4C, NRGN, ATP2B1, CACNB4, AK5, TNKS, MAML2, PLXDC2, KCNK12, NME2, ARGLU1, INF2, PALLD, TLE5, CADPS, GHR, VAMP2, RPL30, RABL6, DNAJB1, FBXO32, CDH11, FKBP5, ZNF536, LHFPL6, SETBP1, ARL15, FAM184A, RPL23A, LGALS3BP, DKK3, SECISBP2L, RHOBTB3, SELENOW, RYR2, DMTN, SV2C, NEFL, COX7C, MT-CO1, SOWAHA, MSR1, DPYSL2, MT-CYB, SGCD, RAB10, GCNT1, NALCN, LPIN1, PRKACB, FBXO2, VIPR2, TTLL3, ANO4, NTRK2, EIF1, BABAM2, PMEPA1, RPS24, TIPARP, L3MBTL4, MT-ND4L, ITPR2, MEIS2, AKAP11, GIT1, FAIM2, GAD2, ARHGDIG, CERCAM, ADCY5, ATP8A1, S100A6, JUN, DSCAML1, CARMIL1, DLGAP1, MAP1B, MAPK10, PJA2, ALDH6A1, MSI2, EGR1, RNF19A, MGST1, IGFBP5, CFLAR, JPH4, LRRC10B, PPIA, CLDN11, HLA-DPA1, CD163, HS3ST5, DDR2, TMEM160, PRKN, ERBIN, ZRANB2, CTXN1, FHIT, NENF, EHBP1, CHKA, ST8SIA3, SCN1A, ZNF521, PPP6R1, MRPS6, MRPL19, ABLIM1, GRIN1, MT-ND2, RPL21, MDK, IFI27, STMN2, EDIL3, NBEA, CACNA2D1, PTGDS, SRSF11, PDE4D, BBLN, NCOA1, LPP, LRPAP1, RPS14, PLPP1, HLA-B, S100A1, GP1BB, FTL, BCAS1, VPS13B, DPP10, STX1B, SAT1, PHACTR3, RPS23, ANXA1, ANXA2, CNR1, PDXP, PALM, ARL6IP1, AAK1, DNM1, KCND2, HSP90AB1, WWOX, CLDND1, RALYL, CSNK1A1, SRSF7, GABRD, OXR1, CSPG5, CHL1, ITGB1, IFI44, GNAO1, AP1S2, PNMA2, HHIP, ADK, FUT9, GRIA2, MT3, GUK1, CA11, KIF5C, SLC22A17, RPL34, MARCKSL1, CALM2, FNIP2, PFKFB2, ATF3, ANKS1B, ARPP19, ADCY1, NDRG4, DDN, CADM1, LPGAT1, ATP1A3, OLIG1
Column: mmc2.xlsx-ST1P-Table_S1_Single_Nuclei_RNA_Sequencing_Differentially_Expressed_Transcripts_Cluster_15_Related_to_Figures_1-6_Table_1

Paper: PMC12455011 (part 4 of 4)
